Paper: PMC12515139
Source: Rummagene, which extracts columns of genes from supplementary tables. Genes are given as human symbols even where the study used another organism, and not in the table's order.

Column: 12288_2024_Article_1936.nxml-Table_1-Target_Gene
Genes (5): F2, F5, F7, TFPI, THBD
